Paper: PMC8483338 (part 4 of 5)
Gene lists read by software from the paper's tables and supplementary files (Rummagene). Names were converted to human gene symbols, whatever the organism studied; row order is not kept.

Column: ppat.1009919.s010.xlsx-15-ASEs_detected_in_ATLL_of_the_Afro-Caribbean_cohort
Genes (2261): AAK1, AAMP, AARS1, AASDHPPT, ABCA2, ABCC1, ABCC4, ABCD3, ABCD4, ABHD10, ABHD12, ABHD16A, ABHD17A, ABHD18, ABHD2, ABHD3, ABI1, ABI2, ABLIM1, ABTB1, ABTB3, ACADM, ACADVL, ACAP2, ACAT1, ACBD5, ACO2, ACOT8, ACOT9, ACP1, ACP2, ACSL4, ACTN4, ACTR3, ACY1, ADAM10, ADAM8, ADCY3, ADCY7, ADD3, ADIPOR2, ADNP2, ADPGK, ADRM1, ADSL, AEBP2, AFF1, AFG2B, AFG3L2, AFTPH, AGA, AGFG1, AGGF1, AGO2, AGO4, AGPAT3, AGPS, AKAP11, AKAP13, AKAP9, AKNA, AKR7A2, ALAS1, ALG3, ALG5, ALKBH6, ALMS1, ALOX5, AMBRA1, AMMECR1, AMZ2, ANAPC1, ANAPC11, ANKHD1, ANKIB1, ANKLE2, ANKRD10, ANKRD12, ANKRD13A, ANKRD13C, ANKRD13D, ANKRD17, ANKRD26, ANKRD27, ANKRD36, ANKRD36C, ANKRD44, ANKRD52, ANP32A, ANXA11, ANXA2, ANXA7, AP1G1, AP1G2, AP1S2, AP2B1, AP3M1, AP3S2, AP4B1, AP5Z1, APAF1, APBB1IP, APBB3, APEH, APEX1, APH1B, APLP2, APPL1, APPL2, APTX, AQR, ARAP1, ARAP2, ARB2A, ARCN1, ARF4, ARF5, ARFGAP2, ARFGEF1, ARFGEF2, ARGLU1, ARHGAP15, ARHGAP26, ARHGAP5, ARHGAP9, ARHGEF1, ARHGEF3, ARHGEF6, ARHGEF7, ARID1B, ARID4A, ARID4B, ARIH1, ARIH2, ARL1, ARL4A, ARL6IP4, ARMC10, ARMC2, ARMC8, ARNT, ARPC2, ARPC4-TTLL3, ARPP19, ARRB2, ARSG, ASAP1, ASCC2, ASCC3, ASH1L, ASH2L, ASL, ASPH, ATE1, ATF2, ATF4, ATF7IP2, ATG13, ATG16L1, ATG16L2, ATG2B, ATG3, ATG4B, ATG4D, ATG5, ATG7, ATG9A, ATM, ATOSA, ATP10A, ATP11B, ATP13A1, ATP13A3, ATP1A1, ATP2C1, ATP5F1A, ATP5F1C, ATP5MC2, ATP5MF, ATP5PB, ATP5PD, ATP5PO, ATP6V0D1, ATP6V1B2, ATP8A1, ATP9B, ATRIP, ATRX, ATXN1, ATXN2, ATXN2L, ATXN3, ATXN7, ATXN7L1, AUP1, AVL9, B3GALNT2, B4GALT1, B4GALT3, BABAM2, BACC1, BAG1, BAG6, BAHD1, BAZ1A, BAZ2A, BAZ2B, BBS1, BBS2, BBX, BCAS3, BCL11B, BCL7C, BCLAF1, BCR, BECN1, BICRAL, BID, BIN1, BIRC6, BLOC1S5, BLTP1, BLTP2, BLVRA, BMAL1, BMS1, BNIP2, BOD1L1, BRAT1, BRCA2, BRCC3, BRD1, BRD7, BRPF3, BRWD3, BSDC1, BTAF1, BTBD10, BTN2A1, BTN3A2, BTN3A3, BTRC, BUB3, BUD13, BUD23, C1D, C1orf174, C22orf39, C2CD2L, C2CD5, C8orf76, CA5B, CAAP1, CACYBP, CAMK2D, CAMK4, CAP1, CAPN3, CAPN7, CAPRIN1, CAPZA1, CARD11, CARD19, CARD8, CARF, CARM1, CARS1, CASP2, CASP8, CAST, CBLL1, CBX3, CCAR2, CCDC138, CCDC14, CCDC25, CCDC6, CCDC66, CCDC7, CCDC82, CCDC88C, CCDC90B, CCDC91, CCDC93, CCM2, CCNDBP1, CCNG1, CCNL1, CCNL2, CCNT1, CCNT2, CCP110, CCT4, CCT7, CCZ1B, CD151, CD164, CD226, CD37, CD44, CD46, CD47, CD53, CD74, CD86, CD96, CD99, CDC123, CDC16, CDC27, CDC42SE1, CDK13, CDK16, CDK17, CDK19, CDK5RAP1, CDK5RAP3, CDKN2AIP, CDS2, CELF1, CELF2, CENPK, CENPN, CENPT, CEP120, CEP128, CEP164, CEP192, CEP350, CEP44, CEP57, CEP70, CEP85L, CERS2, CES2, CFDP1, CFLAR, CHAF1A, CHCHD7, CHD4, CHD6, CHD8, CHD9, CHFR, CHIC2, CHKB, CHMP4A, CHORDC1, CHTOP, CHUK, CIC, CIRBP, CKLF, CLASP1, CLASP2, CLCC1, CLEC2D, CLINT1, CLIP1, CLK1, CLK3, CLK4, CLPTM1L, CLTC, CMC2, CNBP, CNDP2, CNIH1, CNOT1, CNOT2, CNOT8, CNOT9, CNPY3, CNTRL, COG1, COG3, COG5, COG7, COMMD10, COMMD3, COMMD4, COP1, COPA, COPB2, COPG1, COPS3, COPS4, COPS5, COPS6, COPS8, CPEB2, CPLANE1, CPNE1, CPOX, CPSF4, CPSF7, CRAMP1, CRBN, CREBBP, CREG1, CRIP1, CRYZL1, CSDE1, CSE1L, CSGALNACT2, CSNK1D, CSNK1G1, CSTF1, CTBS, CTC1, CTDP1, CTDSP2, CTLA4, CTNNAL1, CTNS, CTPS1, CTSL, CUL3, CUL5, CUL9, CWC25, CXXC1, CXorf38, CYB561D2, CYB5A, CYFIP1, CYLD, CYP20A1, CYP2R1, CYP4V2, CYRIB, CYTH1, CYTIP, DARS1, DBF4, DBNL, DCAF10, DCAF11, DCAF13, DCAF17, DCAF5, DCAF6, DCAF7, DCAF8, DCP2, DCTN4, DCXR, DDB1, DDX11, DDX18, DDX21, DDX24, DDX27, DDX39A, DDX41, DDX42, DDX47, DDX49, DDX50, DDX55, DDX59, DDX60L, DEF8, DEK, DENND10, DENND1A, DENND1B, DENND4B, DENND4C, DENND5A, DEPDC5, DERL1, DGKA, DGKH, DGKZ, DGLUCY, DHDDS, DHRSX, DHTKD1, DHX15, DHX30, DHX34, DHX35, DHX40, DIABLO, DIAPH2, DICER1, DIDO1, DLG1, DLG3, DLST, DMAC2, DMXL1, DNAAF9, DNAH1, DNAJA1, DNAJA3, DNAJB6, DNAJC1, DNAJC13, DNAJC17, DNAJC19, DNAJC2, DNAJC21, DNAJC27, DNAJC3, DNAJC4, DNHD1, DNM1L, DNM2, DNMT1, DOCK10, DOCK11, DOCK2, DOCK8, DOCK9, DOK2, DOP1A, DPH5, DPH7, DPP7, DPP8, DPY19L1, DPY19L4, DPY30, DPYD, DRAM2, DRG1, DUS1L, DUS3L, DUSP28, DUSP5, DVL1, DYNLL1, DYNLRB1, DYRK2, E2F4, ECD, ECE1, ECI2, ECPAS, EDEM2, EDRF1, EED, EEF1AKMT2, EEF2K, EEFSEC, EEIG1, EFCAB14, EGLN2, EHMT1, EHMT2, EIF1, EIF2AK4, EIF2B4, EIF2B5, EIF3A, EIF3G, EIF3I, EIF4A1, EIF4A2, EIF4E2, EIF4E3, EIF4G1, EIF4G2, EIF4G3, EIF4H, EIF6, ELF1, ELK4, ELMO2, ELMOD3, ELOB, ELOC, ELOVL5, ELP1, ELP2, ELP3, ELP4, EMC10, EML3, ENTPD4, EPB41, EPG5, EPS15, ERBIN, ERCC6, ERCC6L2, ERGIC1, ERLEC1, ERP29, ESYT1, ESYT2, ETFA, ETNK1, ETV3, ETV6, EVI5, EWSR1, EXOC1, EXOC2, EXOC3, EXOC6, EXOC7, EXOSC1, EZH2, FAABTP, FAHD2A, FAM111A, FAM120A, FAM120B, FAM13B, FAM149B1, FAM193B, FAM204A, FAM3A, FAM50A, FAM53B, FAM76A, FAN1, FANCD2, FASTK, FASTKD1, FASTKD4, FBRSL1, FBXL12, FBXL4, FBXO11, FBXO21, FBXO32, FBXO33, FBXO38, FBXO42, FBXO44, FBXO7, FBXW5, FBXW7, FCF1, FCGRT, FCMR, FCSK, FDFT1, FERRY3, FES, FGD3, FGFR1, FGR, FIP1L1, FKBP11, FKBP4, FLACC1, FLII, FLNB, FLOT1, FLT3LG, FMC1-LUC7L2, FMNL1, FMNL3, FNBP1, FNDC3A, FNDC3B, FNIP1, FOCAD, FOXJ3, FOXP1, FPGS, FRG1, FRS2, FRY, FRYL, FTO, FTSJ1, FTSJ3, FUBP1, FUS, FXR1, FXYD5, FYB1, FYCO1, FYN, FYRD1, G3BP1, G3BP2, GABPB2, GAK, GALK2, GALNT11, GALT, GANAB, GAPVD1, GATAD2A, GBP3, GBP5, GCC2, GCH1, GCLM, GCN1, GEMIN2, GGA3, GGNBP2, GIGYF1, GIGYF2, GINM1, GIT2, GLMN, GLOD4, GLRX3, GLS, GLYCTK, GMFG, GMPR2, GMPS, GNB1, GNLY, GNPDA1, GNPDA2, GOLGA4, GOLGA7, GOLGA8B, GOLM2, GOLT1B, GON4L, GORAB, GORASP1, GORASP2, GOT2, GPATCH11, GPATCH2L, GPBP1L1, GPR107, GPR137B, GPS1, GRAMD1A, GRIPAP1, GRK5, GRK6, GSAP, GSK3B, GSPT1, GSR, GSTK1, GSTZ1, GTF3A, GTF3C1, GTF3C3, GTPBP10, GYS1, H2AZ2, H3-3A, HABP4, HACE1, HACL1, HACL2, HADHB, HAGH, HAPLN3, HAUS2, HAUS5, HAUS6, HAX1, HBP1, HCFC1, HCK, HCLS1, HDAC3, HDAC7, HDDC3, HDHD2, HECTD3, HECTD4, HELB, HELZ, HERC1, HERC3, HERC4, HERC6, HERPUD1, HEXA, HIBCH, HIPK1, HIPK3, HIRA, HIVEP1, HK1, HLA-A, HLA-B, HLA-E, HMG20B, HMGB1, HMGN1, HNRNPC, HNRNPH1, HNRNPH3, HNRNPM, HNRNPR, HNRNPUL1, HNRNPUL2, HOOK3, HP1BP3, HPS1, HPS3, HPS4, HS1BP3, HSD17B4, HSDL2, HSF1, HSH2D, HSPA14, HSPA9, HSPE1-MOB4, HSPH1, HTRA2, HTT, IBTK, ICAM3, IDE, IDH3B, IDS, IFI16, IFNAR1, IFNAR2, IFNGR1, IFT20, IFT43, IFT52, IFT80, IGFLR1, IGSF9B, IKBKB, IKZF1, IL12RB1, IL17RA, IL2RA, IL2RG, IL4R, IL6ST, IL7R, ILF2, ILF3, ILK, ILKAP, IMMP1L, IMMP2L, IMPDH1, IMPDH2, ING4, INIP, INO80E, INPP4B, INPP5B, INPP5F, INPP5K, INPPL1, INTS10, INTS11, INTS13, INTS14, INTS15, INTS4, INTS6, INTS6L, INTS8, IP6K2, IPO8, IPPK, IQCB1, IQGAP1, IRAG2, IRAK1, IRAK3, IRAK4, IRF3, IRF7, ITGAL, ITGB1, ITGB1BP1, ITGB7, ITK, ITPA, ITPK1, ITPR1, ITSN2, IVNS1ABP, JADE2, JMJD1C, KANSL3, KAT2B, KAT6A, KATNIP, KCTD20, KCTD9, KDM1B, KDM2A, KDM4A, KDM4B, KDM6A, KDM7A, KEAP1, KHDRBS1, KHSRP, KIAA0040, KIAA0319L, KIDINS220, KIF16B, KIF20B, KIF21B, KIF2A, KIF5B, KLC4, KLHDC4, KLHL24, KMT2A, KMT2C, KMT2E, KNTC1, KPNA1, KPNA4, KPNA5, KPNA6, KPNB1, KRI1, KRIT1, KTN1, LAMTOR3, LAMTOR5, LARP1B, LAS1L, LBR, LCK, LCLAT1, LCP2, LDLRAD4, LDLRAP1, LEF1, LEMD3, LETMD1, LGALS8, LIG1, LILRA5, LIMS1, LIN54, LLGL1, LMBR1, LMBR1L, LMF1, LNPEP, LONP2, LPCAT4, LPIN1, LRBA, LRCH3, LRCH4, LRP8, LRPPRC, LRR1, LRRFIP2, LRRK2, LSM14A, LSM7, LSP1, LST1, LTA4H, LTAP1, LTB, LTBP4, LTN1, LUC7L3, LY6E, LY75-CD302, LY96, LYN, LYPLA1, LYPLA2, LYRM1, LYST, LZIC, LZTR1, M6PR, MACF1, MACO1, MACROH2A1, MAD1L1, MADD, MAEA, MAF1, MAGED2, MAN2A1, MAN2B1, MAN2C1, MANBA, MAP1S, MAP2K4, MAP3K1, MAP3K4, MAP4, MAP4K1, MAP4K2, MAP4K4, MAP4K5, MAPK1, MAPK3, MAPK8, MAPK9, MAPKAP1, MAPKAPK2, MAPKAPK3, MAPKAPK5, MARCHF2, MARCHF6, MARCHF7, MARK3, MAST3, MASTL, MATR3, MBD1, MBD4, MBD6, MBNL1, MBTPS1, MCCC1, MCF2L2, MCM3, MCM3AP, MCM6, MCRS1, MCUB, MDH1, MDM2, MDM4, MDN1, ME2, MED1, MED13L, MED17, MED29, MED30, MED6, MEF2A, MEF2D, MEI1, METTL17, METTL23, METTL25B, METTL26, METTL8, MFF, MFN2, MFNG, MFSD8, MGA, MGST3, MIA2, MIB2, MICOS10, MIDEAS, MIF4GD, MIIP, MINDY3, MINK1, MIOS, MIS12, MKNK2, MKRN1, MLH1, MLST8, MLXIP, MOB1B, MOB3A, MOGS, MOV10, MPC1, MPC2, MPDU1, MPHOSPH8, MPHOSPH9, MPPE1, MPRIP, MPV17, MR1, MRI1, MRNIP, MRPL2, MRPL21, MRPL22, MRPL32, MRPL39, MRPL42, MRPL43, MRPL46, MRPL49, MRPL55, MRPL9, MRPS22, MRTFA, MRTFB, MSH3, MTA3, MTCH2, MTF2, MTHFD1, MTHFD2L, MTMR14, MTMR3, MTO1, MTOR, MTRF1L, MTRR, MTSS1, MTX3, MUS81, MUTYH, MVD, MX1, MYCBP2, MYD88, MYL6, MYNN, MYO18A, MYO19, MYO1G, MYO5A, MYO9A, MYO9B, N4BP1, N4BP2L2, NAA15, NAA16, NAA20, NAA25, NAA35, NAA38, NAAA, NADSYN1, NAGA, NAGK, NAP1L4, NAPRT, NASP, NAXD, NBAS, NBR1, NCK2, NCKAP1L, NCOA1, NCOA2, NCOR2, NCSTN, NDE1, NDEL1, NDFIP1, NDUFA10, NDUFA3, NDUFAF6, NDUFB2, NDUFB4, NDUFB8, NDUFS1, NDUFS5, NEDD1, NEDD9, NEK1, NEK4, NEK7, NEMF, NEU1, NF1, NFATC1, NFATC2, NFATC3, NFKB2, NFKBID, NFKBIZ, NFRKB, NFU1, NFX1, NFYC, NGLY1, NHERF1, NIBAN1, NIN, NIPA2, NIPAL3, NIPBL, NISCH, NIT2, NKAPD1, NKIRAS2, NKTR, NLRC5, NLRP1, NMD3, NME6, NMT2, NNT, NOL10, NOL8, NOL9, NOLC1, NOM1, NOP16, NOP58, NPEPPS, NPHP3, NPIPB4, NPL, NPLOC4, NPRL2, NR1H2, NR2C2, NRDC, NRF1, NSD1, NSD3, NSMF, NSUN2, NT5C, NT5C2, NT5C3A, NTAN1, NUB1, NUCKS1, NUDT22, NUP107, NUP153, NUP188, NUP205, NUP210, NUP214, NUP50, NUP54, NUP58, NUP62, NUP88, NUP93, OAS2, OCIAD1, OCIAD2, ODF2L, OFD1, OGT, OPA1, OPTN, ORC4, ORMDL1, OS9, OSBP, OSBPL3, OSBPL7, OSBPL8, OSBPL9, OSGEP, OTULIN, OTULINL, OXA1L, OXCT1, OXNAD1, P4HA1, P4HTM, PACS1, PACS2, PAFAH1B1, PAG1, PAK1IP1, PAN2, PANK2, PANK3, PAPOLG, PARN, PARP8, PASK, PATL2, PAXBP1, PBRM1, PCBP2, PCBP4, PCED1A, PCGF3, PCIF1, PCK2, PCM1, PCMTD2, PCNT, PCNX1, PCNX2, PCSK7, PCYOX1, PCYT1A, PDCD10, PDCD11, PDCD4, PDCD6, PDCD6IP, PDE1B, PDE4DIP, PDE8A, PDIA6, PDK1, PDK3, PDPK1, PDPR, PDS5A, PDXDC1, PELP1, PER1, PEX1, PEX14, PEX16, PEX19, PEX3, PFDN5, PFKP, PGGHG, PHB1, PHF10, PHF11, PHF12, PHF14, PHF20, PHF20L1, PHF21A, PHF5A, PHLPP1, PHYKPL, PI4KB, PIAS1, PIAS2, PIBF1, PICALM, PICK1, PIDD1, PIGB, PIGG, PIGO, PIH1D1, PIK3C2A, PIK3C3, PIK3CD, PIKFYVE, PILRB, PIN4, PIP4K2A, PIP4K2B, PIP4P1, PIP5K1A, PISD, PKN2, PLA2G6, PLAC8, PLCD1, PLCG1, PLEKHA1, PLEKHA2, PLEKHA5, PLEKHG2, PLEKHM2, PLK3, PLOD3, PLPP5, PLSCR1, PLXNC1, PML, PMM1, PMPCB, PMS1, PNKP, PNPLA8, POC1B, POFUT2, POLB, POLI, POLK, POLL, POLM, POLR1A, POLR1H, POLR2G, POLR2J3, POLR3E, POLR3H, POMT1, PORCN, POU2F1, PPA1, PPA2, PPHLN1, PPIA, PPIL2, PPIL3, PPM1A, PPM1K, PPP1CB, PPP1CC, PPP1R12A, PPP1R21, PPP1R7, PPP1R8, PPP1R9B, PPP2R2A, PPP2R3C, PPP2R5A, PPP2R5C, PPP2R5E, PPP3CA, PPP4C, PPP4R2, PPP4R3A, PPP4R3B, PPP5C, PPP6C, PPP6R2, PPP6R3, PPRC1, PPWD1, PQBP1, PRC1, PRDM4, PREP, PREX1, PRKAB1, PRKACA, PRKACB, PRKAR2A, PRKCB, PRKCH, PRKCQ, PRKDC, PRKRA, PRMT1, PRMT2, PRORP, PROSER1, PRP4K, PRPF3, PRPF8, PRPSAP2, PRR13, PRRC2B, PRRC2C, PRUNE1, PRXL2C, PSMA4, PSMA6, PSMB3, PSMB4, PSMB9, PSMC2, PSMC3, PSMC5, PSMD13, PSMD2, PSMD4, PSMD5, PSME2, PSME3, PSPC1, PTBP2, PTCD3, PTGES3, PTPA, PTPN11, PTPN2, PTPN22, PTPN23, PTPN6, PTPN7, PTPRA, PTPRC, PTPRJ, PTS, PTTG1IP, PUM1, PUM2, PXK, PXN, PYCARD, PYCR2, PYHIN1, QKI, QTGAL, QTRT2, R3HCC1L, R3HDM2, RAB18, RAB24, RAB27A, RAB2B, RAB3GAP2, RAB3IP, RAB5IF, RAB6A, RAB7A, RAB8B, RABEP1, RABEP2, RABGAP1L, RABGGTA, RABGGTB, RAC2, RACK1, RAD1, RAD17, RAD23A, RAD51C, RALGAPA1, RALGAPA2, RALGDS, RALGPS1, RANBP2, RANBP3, RANBP9, RANGAP1, RAP1B, RAP1GDS1, RAPGEF2, RAPGEF6, RARS1, RARS2, RASA1, RASA3, RASGRP1, RASGRP2, RASSF2, RASSF5, RAVER1, RB1, RB1CC1, RBCK1, RBIS, RBL2, RBM23, RBM25, RBM26, RBM27, RBM33, RBM38, RBM39, RBM42, RBM5, RBM6, RBM7, RBMS1, RBSN, RBX1, RC3H1, RCOR3, RELL2, RELT, REPS1, RER1, RETREG3, RETSAT, REV1, REXO2, RFC1, RFFL, RFTN1, RFWD3, RFX5, RGS2, RHBDD1, RHBDD2, RHEBL1, RHNO1, RHOT1, RIC1, RIC8A, RIC8B, RICTOR, RIF1, RILPL2, RINT1, RIOK1, RIOX2, RIPOR2, RMDN1, RMP64, RNASET2, RNF10, RNF103, RNF123, RNF13, RNF167, RNF181, RNF185, RNF19A, RNF213, RNF216, RNF38, RNF40, RNH1, RO60, ROCK2, RPA2, RPAIN, RPAP2, RPF1, RPL10A, RPL13A, RPL17, RPL21, RPL22, RPL22L1, RPL3, RPL7L1, RPLP0, RPN1, RPN2, RPP14, RPP30, RPS12, RPS13, RPS19, RPS24, RPS6KA3, RPS6KB1, RPS6KB2, RPS6KC1, RPS9, RPSA, RPUSD1, RPUSD4, RRM1, RRP12, RRP1B, RSAD1, RSL24D1, RSRC2, RTN4, RUFY1, RUFY2, RUFY3, RUNX2, RUVBL1, RWDD3, RXRB, SAAL1, SACM1L, SAE1, SAFB, SAMD3, SAMHD1, SAMTOR, SANBR, SAP30BP, SAP30L, SAR1A, SAR1B, SART3, SAT2, SAXO6, SBNO1, SCAF11, SCAF8, SCAMP1, SCAMP3, SCAP, SCAPER, SCARB2, SCLT1, SCP2, SCYL1, SCYL2, SDAD1, SDF2, SDF4, SDHA, SEC11A, SEC14L1, SEC22A, SEC24B, SEC24C, SEC31B, SECISBP2, SECISBP2L, SEL1L, SEL1L3, SELENOF, SELENOT, SELL, SEMA4D, SENP1, SENP2, SENP3, SENP5, SENP6, SENP7, SEPHS1, SEPSECS, SEPTIN1, SEPTIN6, SEPTIN9, SERBP1, SERGEF, SERINC3, SERPINB8, SERPINB9, SESN1, SETD3, SETD5, SETD7, SETDB2, SETX, SF1, SF3A3, SF3B2, SF3B3, SFI1, SFMBT1, SFSWAP, SFT2D2, SFXN1, SGPL1, SGSM2, SH2D3A, SH3BP1, SH3BP5, SH3KBP1, SHC1, SHISA5, SHLD2, SHOC2, SHPRH, SIDT1, SIGIRR, SIK3, SIN3A, SIPA1L1, SIRAL2, SIRT6, SLAIN2, SLC12A9, SLC20A2, SLC25A13, SLC25A26, SLC25A36, SLC25A39, SLC25A45, SLC30A6, SLC30A7, SLC30A9, SLC33A1, SLC35B2, SLC37A3, SLC38A1, SLC38A2, SLC38A6, SLC39A10, SLC43A1, SLC44A2, SLC66A2, SLC67A2, SLC6A6, SLC71A1, SLC75A1, SLC7A5, SLC7A6OS, SLC9A6, SLC9A7, SLC9A8, SLC9B2, SLMAP, SLTM, SMAD2, SMAD3, SMARCA4, SMARCA5, SMARCAD1, SMARCC1, SMARCC2, SMARCD1, SMARCD2, SMC5, SMC6, SMCHD1, SMG1, SMG5, SMIM19, SMIM7, SMS, SMU1, SMURF2, SNAP23, SNAP29, SNAP47, SNAPC5, SNF8, SNRNP70, SNRPA1, SNRPD3, SNRPN, SNU13, SNURF, SNX13, SNX17, SNX19, SNX25, SNX6, SOCS4, SORL1, SOS2, SP100, SP110, SP140, SP140L, SPAG9, SPATA13, SPCS1, SPG11, SPG7, SPI1, SPIN1, SPINDOC, SPPL3, SPSB3, SPTAN1, SPTBN1, SRA1, SRCAP, SREBF2, SREK1, SRM, SRP19, SRP68, SRP9, SRPK1, SRPK2, SRPRA, SRRD, SRRM1, SRRT, SRSF1, SRSF11, SRSF3, SSBP1, SSBP3, SSH1, SSH2, ST3GAL4, ST6GAL1, STAB1, STAC3, STARD3, STARD4, STAT1, STAT2, STAT3, STAT5A, STAT6, STAU1, STEEP1, STIM1, STING1, STK10, STK11, STK16, STK38, STK38L, STK4, STK40, STRAP, STRN4, STXBP2, STYX, SUB1, SUGP2, SUMF2, SUN1, SUN2, SUPV3L1, SUSD1, SUZ12, SYMPK, SYNE1, SYNE2, SYNE3, SYNJ1, SYTL1, SYTL3, SZRD1, SZT2, TACC1, TACC3, TAF11, TAF15, TAF1B, TAF1C, TAF1D, TAF2, TAF8, TAGLN2, TANGO2, TANK, TARBP1, TARBP2, TARS1, TASOR, TASOR2, TAX1BP1, TBC1D10C, TBC1D13, TBC1D15, TBC1D22A, TBC1D22B, TBC1D25, TBC1D2B, TBC1D5, TBCD, TBCE, TBCEL, TBL1XR1, TBL3, TBXAS1, TCERG1, TCF3, TCOF1, TCP11L2, TDP1, TDP2, TDRD3, TDRD7, TENT2, TENT4B, TEPSIN, TES, TESK1, TET2, TEX264, TFAM, TFDP2, TFE3, TFIP11, THADA, THAP7, THOC2, THUMPD2, THYN1, TIA1, TIAM1, TINF2, TIPRL, TLE4, TLK2, TM9SF2, TM9SF3, TMA16, TMA7, TMBIM4, TMC6, TMCC1, TMEM116, TMEM120A, TMEM131L, TMEM14B, TMEM14C, TMEM161B, TMEM175, TMEM18, TMEM183A, TMEM184C, TMEM208, TMEM259, TMEM260, TMEM33, TMEM39A, TMEM50A, TMEM63A, TMEM65, TMEM94, TMOD2, TMPO, TMX1, TMX2, TMX3, TNFAIP8, TNFRSF1B, TNFRSF25, TNFSF12, TNIK, TNIP1, TNIP2, TNPO1, TNPO3, TNRC18, TNRC6A, TNRC6B, TOE1, TOLLIP, TOM1, TOM1L2, TOP2A, TOP2B, TOP3A, TOP3B, TOPBP1, TOR3A, TP53BP1, TPD52L2, TPM3, TPP1, TPP2, TPR, TPRA1, TPT1, TRA2A, TRAF1, TRAF2, TRAF3IP3, TRAF5, TRAFD1, TRAK1, TRAK2, TRANK1, TRAPPC10, TRAPPC14, TRAPPC2L, TRAPPC3, TRAPPC8, TRAPPC9, TRERF1, TRIM33, TRIM37, TRIM41, TRIO, TRIP12, TRMT1, TRMT11, TRMT44, TRMT61B, TRMU, TRNAU1AP, TRPC4AP, TRPM7, TSC1, TSEN15, TSEN54, TSFM, TSLIG1, TSPAN14, TSPAN32, TSPOAP1, TSR1, TSTD1, TTC13, TTC14, TTC17, TTC19, TTC3, TTC39B, TTC39C, TTC7A, TTI2, TTL, TTLL3, TTLL5, TUBA4A, TUBGCP6, TUT4, TWF1, TXNDC11, TXNDC17, TXNL1, TXNL4A, TYMP, U2AF1, U2AF1L4, U2SURP, UBA1, UBA2, UBA3, UBA7, UBAP2, UBAP2L, UBASH3B, UBE2D2, UBE2D3, UBE2F, UBE2G1, UBE2J2, UBE2Q1, UBE2Q2, UBE2V1, UBE3A, UBE3C, UBE4B, UBFD1, UBL5, UBN1, UBOX5, UBP1, UBQLN1, UBR2, UBR3, UBR4, UBR5, UBTF, UBXN11, UBXN2B, UFM1, UGGT1, UGP2, UIMC1, ULK2, ULK3, ULK4, UNC119, UNC50, UNG, UPF1, UPP1, UQCRC2, UQCRQ, UROD, USF1, USP1, USP10, USP11, USP21, USP25, USP32, USP33, USP34, USP38, USP47, USP48, USP5, USP7, USP8, USP9X, UST, UTP18, VAMP7, VAPB, VARS2, VCF1, VDAC3, VEGFB, VEZT, VGLL4, VIM, VIRMA, VPS13A, VPS13C, VPS13D, VPS26C, VPS29, VPS33B, VPS39, VPS50, VPS53, VPS8, VRK3, WAPL, WARS1, WASHC3, WBP11, WDR1, WDR11, WDR26, WDR33, WDR37, WDR41, WDR44, WDR45, WDR48, WDR59, WDR70, WDR73, WDR75, WDR76, WDR83, WDSUB1, WIPF1, WNK1, WSB1, WWP2, XAF1, XBP1, XPNPEP1, XPNPEP3, XPO1, XPO6, XPO7, XPR1, XRCC5, XRN1, XRN2, XRRA1, YARS1, YBX1, YDJC, YEATS2, YEATS4, YIPF1, YME1L1, YRDC, YTHDC1, YTHDC2, YY1AP1, ZAP70, ZBTB11, ZBTB24, ZBTB44, ZC3H11A, ZC3H12D, ZC3H14, ZC3H7B, ZCCHC10, ZCCHC17, ZCCHC8, ZCRB1, ZDHHC16, ZDHHC17, ZDHHC20, ZDHHC4, ZDHHC5, ZDHHC6, ZEB2, ZFAND2B, ZFAND6, ZFYVE19, ZFYVE27, ZGRF1, ZMYM2, ZMYM4, ZMYM6, ZMYND8, ZNF106, ZNF107, ZNF143, ZNF160, ZNF211, ZNF227, ZNF266, ZNF276, ZNF292, ZNF318, ZNF346, ZNF384, ZNF44, ZNF451, ZNF506, ZNF512, ZNF512B, ZNF548, ZNF562, ZNF586, ZNF587B, ZNF593, ZNF627, ZNF644, ZNF664, ZNF687, ZNF708, ZNF821, ZNG1A, ZNG1E, ZNRF2, ZRANB1, ZRSR2, ZSWIM8, ZZEF1

Column: ppat.1009919.s010.xlsx-16-Shared_events_Jurkat_iTax_ATLL_of_the_Afro-Caribbean_cohort
Genes (156): ABHD10, ABI1, ABI2, ACADVL, ACP1, ANKRD36, AP1G2, AP3M1, APLP2, BAZ2A, BBS2, CAPN7, CCDC14, CCDC66, CCM2, CCP110, CD47, CDK5RAP1, CHTOP, CKLF, CLK3, CNOT2, COMMD3, CPNE1, CPSF4, CPSF7, CRBN, CTC1, DCAF11, DCAF6, DCAF8, DDX39A, DDX42, DDX50, DGKA, DICER1, DOK2, DPH7, EHMT2, EIF4A2, EIF6, ELOC, EWSR1, EXOC7, FASTK, FBXO33, FLII, FLT3LG, FUBP1, FXR1, GABPB2, GIGYF2, GINM1, HAPLN3, HECTD3, HNRNPC, ILF2, IMPDH2, INTS6L, IRF7, ITPA, KATNIP, KIF20B, KRIT1, LEF1, LETMD1, LRR1, LST1, LZTR1, M6PR, MAF1, MAP4K2, MEI1, MFF, MIF4GD, MINK1, MOV10, MPHOSPH9, MUTYH, MYO9B, NGLY1, NIPA2, NME6, NPIPB4, NPRL2, NSD3, NT5C, NUP58, ODF2L, OGT, ORMDL1, PCNT, PCSK7, PDCD6, PELP1, PFDN5, PHF11, PIDD1, PIKFYVE, PILRB, PLAC8, PNKP, PPHLN1, PPP2R5E, PPP4R3A, PRC1, PSMA4, PTPRC, RAB5IF, RABGGTA, RACK1, RBIS, RBM23, RBM39, RBM5, RNF123, RNF216, RPAIN, RPL22L1, SCAPER, SCYL1, SECISBP2L, SEPTIN1, SLC25A36, SLC75A1, SLC9A6, SLMAP, SNRPA1, SREK1, SRPK2, STAT6, STAU1, STK40, TAF1D, TANGO2, TFDP2, TMEM18, TNIK, TOP3B, TRAPPC14, TTC13, TTC14, TXNDC11, UBE2D3, UBR2, ULK3, VRK3, WARS1, WDR83, WIPF1, WSB1, XPO1, ZCCHC17, ZDHHC16, ZNF107, ZSWIM8

Column: ppat.1009919.s010.xlsx-17-Shared_events_Jurkat_iHBZ_ATLL_of_the_Afro-Caribbean_cohort
Genes (212): ABHD10, ABI1, ACP1, ANKRD13D, AP1G1, AP1G2, AP1S2, APBB3, APEH, ARHGEF7, ARPP19, BTN3A3, CARD19, CARS1, CCAR2, CCDC14, CCDC25, CCDC66, CCNL1, CD46, CD53, CENPT, CIRBP, CLK1, CLK3, CMC2, CNOT1, CNOT2, CPNE1, CPSF4, CRBN, CSNK1D, CTBS, CTC1, CWC25, DCAF6, DCAF8, DDX41, DDX50, DEF8, DENND1B, DICER1, DMAC2, DOK2, DPH7, EIF2B5, ELOC, ERBIN, EWSR1, EXOC1, EXOC7, FAM111A, FAM204A, FASTK, FGD3, FLOT1, FLT3LG, FNDC3A, FXR1, GALT, GIT2, GOLGA4, GPR137B, GSTK1, HNRNPC, HNRNPM, HPS4, HSH2D, IKZF1, ILF2, IMPDH2, INIP, INPP5K, INPPL1, INTS6L, IP6K2, KATNIP, KCTD20, KIF20B, KTN1, LEF1, LETMD1, MAP4K2, MEI1, METTL17, MFF, MKNK2, MOV10, MPHOSPH9, MPRIP, MTF2, MTMR3, MUTYH, MYNN, MYO18A, MYO9A, MYO9B, NGLY1, NIPA2, NKIRAS2, NPHP3, NPRL2, NT5C, NT5C3A, NUP58, OCIAD2, OGT, ORMDL1, PANK2, PAXBP1, PCNT, PDCD10, PDCD6, PELP1, PIBF1, PICALM, PICK1, PIDD1, PLA2G6, PNKP, PPHLN1, PPP2R3C, PPP2R5E, PPP4R3A, PPP6C, PRPF3, PRR13, PRRC2B, PSMA4, PSMB3, PTPRC, RABGGTA, RAC2, RAD51C, RAPGEF2, RBM7, RICTOR, RNF181, RO60, RPAIN, RPS24, RPS9, SACM1L, SAFB, SCAMP1, SCAPER, SEC24C, SENP5, SETD5, SF3A3, SFMBT1, SLC25A36, SLC66A2, SLC75A1, SLC9A6, SLC9A7, SMAD2, SNRPA1, SP100, SRPK2, SRSF3, STAT2, STK40, STRN4, SUGP2, SUMF2, SZRD1, TAF1C, TAF1D, TANGO2, TBC1D22B, TBC1D5, TBCEL, TBL1XR1, TCOF1, TFIP11, THYN1, TLK2, TMC6, TMX2, TNIK, TNIP2, TOE1, TPD52L2, TRA2A, TRAPPC14, TRAPPC2L, TRIM41, TSFM, TTC14, TTC39C, TTC7A, U2AF1, UBA2, UBE2F, UBE2G1, UBE2Q2, UBQLN1, UNC50, USP21, USP8, VPS26C, WNK1, WSB1, YME1L1, YY1AP1, ZNF107, ZNF276, ZNF548, ZNF586, ZNF587B, ZSWIM8

Column: ppat.1009919.s010.xlsx-18-Genes_presenting_ASEs_in_both_cohorts
Genes (718): AAMP, ABCA7, ABCF3, ABI1, ABLIM1, ACACA, ACOT8, ACP1, ACP2, ACTR3, ACVR1B, ADD3, ADNP2, ADPGK, AFF1, AGAP3, AGO2, AKAP13, AKNA, AMPD2, ANAPC5, ANKHD1, ANKRD10, ANKRD13D, ANP32A, ANXA11, AP3M1, AP4B1, APEX1, APH1B, APOL2, APPBP2, APPL1, ARAP2, ARFGEF2, ARGLU1, ARHGAP17, ARHGDIA, ARHGEF7, ARID1B, ARID4A, ARIH2, ARL1, ARPP19, ARRDC4, ATAD2, ATG16L1, ATG9A, ATOSA, ATP6V1B2, ATRIP, ATXN2, ATXN7, AUP1, AVL9, AZIN1, B4GALT1, BABAM2, BAG1, BAG6, BANP, BAZ2A, BAZ2B, BBS2, BCL11B, BCL2L11, BECN1, BIRC6, BLOC1S6, BLTP1, BLTP2, BMP2K, BNIP2, BRD1, BUB3, BUD23, C1orf162, C1orf174, C8orf76, CABIN1, CALU, CAMK4, CAMLG, CAPRIN1, CARD19, CARD8, CARF, CARS1, CASP8, CASP9, CCDC7, CCDC90B, CCM2, CCNDBP1, CCNL2, CCT4, CD164, CD247, CD44, CD46, CD47, CD53, CD55, CD6, CD96, CDC27, CDC42SE1, CDK10, CDK19, CELF1, CELF2, CERS4, CERS5, CES2, CHD6, CHD8, CHUK, CIITA, CIRBP, CKLF, CLK1, CLK3, CLK4, CLPTM1L, CMC2, CNIH1, CNOT1, CNOT2, CNOT8, CNOT9, COPS8, COQ8B, CRBN, CREBBP, CRELD1, CSAD, CSE1L, CSNK1D, CSNK1G1, CTDP1, CTPS1, CWF19L1, CYB561D2, CYFIP2, CYTH1, DCAF16, DCAF17, DCAF8, DCP2, DCTN4, DDB1, DDX11, DDX18, DDX27, DDX39A, DDX42, DDX47, DDX60L, DENND10, DENND4B, DERL2, DGKA, DGLUCY, DGUOK, DHPS, DHRS1, DHTKD1, DHX30, DHX37, DICER1, DMAC2, DMXL1, DNAH1, DNAJA1, DNAJC2, DNMT1, DOCK10, DOCK8, DPEP2, DPYD, DSN1, DUS3L, EAF2, ECSIT, EED, EFCAB14, EIF2B5, EIF3A, EIF4E2, EIF4G1, EIF4G2, EIF4G3, EIF6, ELOB, ELP1, EMC1, ENGASE, ENOSF1, EPSTI1, ERBIN, ERC1, ERN1, ETF1, ETFA, EVL, EWSR1, EXOSC10, EXOSC8, EZH2, FAM107B, FAM53B, FASTK, FBXO38, FBXW4, FBXW7, FCHSD1, FERRY3, FIP1L1, FLNB, FMNL1, FN3KRP, FNBP4, FOXJ3, FOXP1, FRYL, FUT8, FYCO1, FYN, FYRD1, G3BP1, GALT, GANAB, GBP3, GGA3, GLOD4, GLYCTK, GMFG, GOLGA3, GOLGA8A, GOLT1B, GRAMD1A, GRAP2, GRK5, HACL1, HCCS, HCFC1, HDAC10, HDAC7, HERC1, HMGB1, HMGN1, HNRNPC, HNRNPH1, HNRNPH3, HNRNPM, HNRNPR, HPS4, HSD17B4, HSF1, HSH2D, IDE, IDI1, IFI16, IFRD1, IFRD2, IKBKB, IKZF1, IL4R, ILF2, ILF3, ILK, ILKAP, INIP, INO80E, INPP5B, INPP5K, INTS14, IRAG2, IRF7, ITGA5, ITGAL, ITGB1, ITGB7, ITPA, JMJD1C, KANSL3, KCTD20, KCTD9, KDM3B, KDM4A, KDM5A, KDM6A, KDM7A, KIF5B, KLC1, KMT2A, KPNA4, LAMTOR3, LAMTOR5, LBR, LCK, LDLRAD4, LEF1, LGALS8, LIMS1, LMBR1L, LNX2, LONP2, LRCH4, LRRC8C, LUC7L3, LYPLA1, MACROH2A1, MAEA, MAGED2, MAN1C1, MAN2C1, MAP3K1, MAPK1, MAPK8, MARK3, MAST3, MATR3, MBD1, MBIP, MBNL1, MBTPS1, MCCC1, MCM3AP, MCRS1, MEAF6, MED15, MED24, MED6, MEF2A, MFSD11, MGA, MGAT1, MIB2, MIF4GD, MINDY3, MINK1, MKRN1, MLXIP, MPP1, MPPE1, MRNIP, MRPL2, MRPL21, MRPL49, MSTO1, MTF2, MTMR1, MTMR14, MTO1, MTOR, MUS81, MVD, MX1, MYD88, MYL6, MYO15B, MYO9A, MYO9B, N4BP2L2, NAA16, NAAA, NAE1, NAMPT, NCOA3, NCOR2, NCSTN, NDUFA10, NDUFB4, NDUFS5, NEK7, NEMF, NFATC1, NFKBID, NFRKB, NGDN, NGLY1, NHERF1, NIBAN1, NIN, NIPA2, NIPBL, NLRC5, NNT, NOL8, NR1H2, NSMCE4A, NT5C3B, NUBP2, NUCB2, NUDT2, NUP214, NUP50, NVL, NXF1, OBSCN, ODC1, OGT, ORC4, ORMDL1, OSBPL8, OTUB1, P2RX7, P4HA1, PAFAH1B1, PANK2, PAPOLG, PARP8, PARVG, PBRM1, PCIF1, PCNX1, PDCD10, PDCD6IP, PDIA6, PDPR, PEDS1, PELI1, PER1, PFKP, PGGHG, PHF10, PHF12, PHIP, PI4KB, PIAS1, PICALM, PIGG, PIGT, PIK3CD, PIK3CG, PIKFYVE, PIN4, PIP4P1, PIP5K1A, PKD1, PLAC8, PLCD1, PLEKHG2, PMM1, PMM2, POFUT2, POLDIP3, POLL, POLM, POLR1H, POLR3E, POMT1, PPHLN1, PPIA, PPIL2, PPM1A, PPM1K, PPM1M, PPOX, PPP1R12A, PPP1R16B, PPP2R5A, PPP4R2, PPP6C, PPRC1, PRDM2, PRDM4, PRKACB, PRMT2, PRPF40A, PRRC2B, PRUNE1, PSMA4, PSMA6, PSMB4, PSMB9, PSMC5, PSTPIP1, PTPRC, PTPRJ, PTTG1IP, PUM1, PWP2, QKI, RAB8B, RABGAP1L, RABGEF1, RAD17, RANBP2, RASA1, RASA3, RBL2, RBM23, RBM25, RBM39, RBM5, RELT, REPIN1, REPS1, RER1, RFC1, RFFL, RHBDD2, RHNO1, RICTOR, RIGI, RIN3, RINT1, RIOK1, RIOX2, RIPOR2, RMDN1, RMP64, RNF10, RNF19A, RNF44, RNH1, RPAIN, RPL18A, RPL22L1, RPP30, RPS24, RPS6KA3, RPS6KB2, RPS9, RRP12, RSRC2, RTN4, SACM1L, SAFB, SAMHD1, SAP30BP, SCAP, SCP2, SEC11A, SECISBP2, SEMA4D, SENP5, SERINC3, SETD3, SF3B3, SFI1, SH3TC1, SHC1, SHISA5, SIDT1, SIGIRR, SIK3, SIN3A, SIRAL2, SLAIN2, SLC25A45, SLC44A2, SLC4A2, SLC9A8, SLFN11, SLMAP, SMARCA2, SMARCD1, SMCHD1, SMU1, SNAP23, SNAP47, SNRPA1, SNU13, SOS2, SP100, SP140L, SPG11, SPOPL, SPPL3, SREBF1, SRPK2, SRRD, SRRM1, SRSF1, SRSF7, SSBP3, SSH2, STAT5A, STAU1, STIM1, STK16, STK38L, STK40, STRAP, STT3B, SUB1, SUMF2, SYNE1, SYNE2, TACC1, TAMALIN, TANGO2, TAP1, TASOR2, TBC1D25, TBC1D5, TCERG1, TCF3, TDP1, TET2, TGFBR3, TJAP1, TM2D2, TM7SF3, TM9SF2, TMC6, TMEM175, TMEM260, TMEM63A, TMEM70, TMEM91, TMX2, TNFRSF25, TNFSF10, TNIP1, TNIP2, TNKS2, TNPO1, TNRC18, TNRC6C, TOP2B, TPCN2, TPD52L2, TPP2, TPT1, TRA2A, TRAF3, TRAF3IP3, TRAF5, TRAFD1, TRAPPC10, TRAPPC14, TRERF1, TRIM22, TRIM33, TRMT2B, TRMU, TRPC4AP, TRPM7, TSC1, TSLIG1, TTC17, TTC19, TTC39C, TTC7A, TTLL5, TUBA4A, TUBGCP6, TXNDC11, U2AF1, U2AF1L4, UBA3, UBA7, UBAP2L, UBE2D2, UBE2F, UBE2G1, UBE2J2, UBE2Q2, UBE2Z, UBE3B, UBE3C, UBE4B, UBFD1, UBQLN1, UBR5, UBTF, UFM1, ULK2, ULK3, UNC119, UPF2, UPP1, USP1, USP10, USP16, USP32, USP7, USP9X, VILL, VIRMA, VPS29, WARS1, WDR26, WDR44, WDR70, WDR74, WIPF1, WNK1, WSB1, WWP1, XAF1, XRN1, XRN2, YME1L1, YPEL5, ZBTB35, ZBTB44, ZC3H11A, ZC3H12D, ZC3HAV1, ZDHHC20, ZDHHC4, ZDHHC5, ZFYVE19, ZMYM4, ZMYND8, ZNF101, ZNF266, ZNF276, ZNF384, ZNF664, ZNF76, ZNF821, ZNRF2
